Paper: PMC8453921
Gene lists read by software from the paper's tables and supplementary files (Rummagene). Names were converted to human gene symbols, whatever the organism studied; row order is not kept.

Column: IMCB-99-782-s001.docx-1-Unnamed_5
Caption: and observed no significant difference using CD54, CD11b and CD62L cell‐surface markers (Supplementary figure **1a–c**)  Click here for additional data file
Genes (45): APCS, EXOSC8, PATL1, SERPING1, C1S, AFM, APOA4, APOA2, RRM2B, SERPINF1, JCHAIN, APOB, APOC3, C4BPA, VTN, AGT, HRG, AHNAK, CFB, APOE, C1QB, SELENOP, PLG, SERPINF2, CFH, ITIH2, A2M, CPSF3, HPX, F2, FN1, AZGP1, SERPINA4, SERPIND1, CP, C7, A1BG, ITIH1, SIN3A, C4A, GC, QKI, AMBP, RAVER1, AHSG
